Paper: PMC12690467
Source: Rummagene, which extracts columns of genes from supplementary tables. Genes are given as human symbols even where the study used another organism, and not in the table's order.

Column: icaf121.nxml-Table_1-Unnamed_0
Genes (10): ADAM22 GRAP2 HPD HPGD MASP1 POT1 PTDSS2 TERF2 UST ZNF282

Column: icaf121.nxml-Table_2-Unnamed_0
Genes (8): DDX52 ENTHD1 HRG LIMS1 RPS13 SHISA9 SMARCD2 UGT2A3

Column: icaf121.nxml-Table_3-Protein
Genes (21): A1BG BPI BST2 C8G CD109 CD34 CD99L2 DDX39A EPCAM FGF2 GAPDH GIMAP8 GZMB IKZF1 ITGAL MSH6 NFKBIE SDC1 TLR7 TNXB ZNFX1
